Gene lists read by software from the paper's tables and supplementary files (Rummagene). Names were converted to human gene symbols, whatever the organism studied; row order is not kept.

Genes (77): ABHD6, ACACA, ACACB, ACTB, ALB, ARG1, AZGP1, BLMH, BPIFA1, CALML5, CASP14, CAT, CBR3, CDSN, CPA4, CSN1S1, CSN2, CST6, CSTA, CTSD, DCD, DSC1, DSG1, DSP, ECM1, EEF1A2, EEF2, EIF4G1, ENO1, EPPK1, FLG, FLG2, GAPDH, GSDMA, H2BC18, HAL, HLCS, HMGCS1, HRNR, HSPA5, HSPA8, JCHAIN, JUP, KPRP, LYZ, MCCC1, NIT2, PC, PCBP1, PCCA, PCCB, PIP, PKP1, POF1B, PPT1, PRDX2, PSMB6, RNASE7, RPS2, S100A7, S100A8, S100A9, SBSN, SCGB1D2, SEMG1, SERPINB3, SERPINB4, SLC16A1, SLC25A5, TGM1, TGM3, TMEM263, TUBA1B, TUBB, TXN, UBC, YBX1
Column: mmc3.xlsx-LS-2-53-Unnamed_3; mmc3.xlsx-LS-2-53-stat-T_Gene_Symbol

Genes (24): AZGP1, BCL2L12, C5orf34, CCDC138, CDC20, CENPM, DEPDC1, DEPDC1B, FBXO10, MIEN1, MUTYH, NTHL1, OGA, PLK1, PSRC1, PTAR1, PTTG1, RAB12, RAB20, RAB29, SERPINB7, SLC1A3, SYTL3, TBC1D30
Column: mmc4.xlsx-LS-2-15-list_of_proteins_for_GO-Unnamed_1

Genes (166): ABCA3, ABHD3, ABLIM2, ACAT2, ACSS2, ADM, AFM, AFP, AHNAK, AHNAK2, ANGPTL4, APLP2, APOE, APOM, APP, AREG, ATOSB, B3GNT3, B3GNT5, B4GALT5, BBC3, BHLHE40, BMERB1, BMPR2, C11orf24, C1QTNF6, C6orf141, CDKN1B, CDKN1C, CLDN4, CLIC3, CLSTN1, CLSTN3, COL1A1, COL5A1, COL6A1, CPE, CST3, DEPP1, DNER, DSC2, ECM1, ELF3, EPAS1, FBXO8, FGD2, FGF19, FGFBP1, FSCN2, FSTL3, GDF15, GINM1, GJB3, GRN, HAS1, HAS3, HBP1, HELZ2, HIF1A, HMCN1, HMGCR, HMGCS1, HS3ST1, HSH2D, HSPB8, HSPG2, HYAL1, IDI1, IFNGR1, IGFBP2, IGFBP6, IGSF10, IL13RA1, ISG20, ITM2B, ITM2C, JUN, KIAA1217, KLF2, KLF6, KLK10, KLK6, KREMEN1, L1CAM, LAMA3, LAMC2, LAPTM4A, LAPTM4B, LDLR, LFNG, LIF, LIMS2, LIPH, LOXL2, LPIN1, LRP10, LRRC3, MDK, METRNL, MFGE8, MSMO1, MYO15B, NDFIP1, NDFIP2, NDRG1, NDRG4, NOTCH3, NPDC1, NPW, OLFML2A, OMD, PCSK9, PDGFB, PFKFB4, PGLYRP2, PINK1, PLAT, PLAU, PLG, POLD4, PRF1, PRR15, PRRG1, PRSS3, PTK6, RAB11A, RESF1, RHOA, RHOB, RNF128, RNF145, RNF223, S100A14, SDC3, SDCBP2, SDHAF2, SEMA3B, SEMA4B, SERPINE1, SLC2A6, SNN, SNX21, SPINT2, SQLE, STARD4, TCN2, TFPI, TIMP1, TIMP2, TMEM248, TMEM59, TMEM59L, TNFRSF10D, TNFRSF1A, TNFRSF21, TNFRSF6B, TNFSF9, TSC22D3, ULBP2, USP30, VGF, VNN1, WNT7B, WNT9A, ZFP36, ZNF235
Column: mmc4.xlsx-LS-2-15-list_of_proteins_for_GO-Unnamed_4

Paper: PMC12514577
